Paper: PMC7904950 (part 1 of 2)
Gene lists read by software from the paper's tables and supplementary files (Rummagene). Names were converted to human gene symbols, whatever the organism studied; row order is not kept.

Column: 41467_2021_Article_21542.nxml--Protein; 41467_2021_21542_MOESM10_ESM.xlsx-Sheet1-Unnamed_2
Caption: for all proteins (Supplementary Data 8), including the full dataset (N = 996), the **2**  The over-proportional contribution of genetics to BMI in the tail of the GPSBMI distribution translates to at least a threefold increase/decrease in protein levels. The effect sizes (beta) and p values from the linear regression models are presented for the full data set and limited to data in the 5% tails of the GPSBMI, respectivelyIGFBP2IGFBP1LEPSERPINE1UNC5DWFIKKN2SHBGNCAM1NOTCH1METDKK3SERPINC1CST6JAG1LGALS3BPGDF2GHRESM1CRP
Genes (19): MET SERPINC1 IGFBP2 UNC5D NCAM1 CST6 LEP CRP SERPINE1 GDF2 GHR WFIKKN2 ESM1 SHBG NOTCH1 LGALS3BP IGFBP1 JAG1 DKK3

Column: 41467_2021_21542_MOESM15_ESM.xlsx-Sheet1-Unnamed_2
Caption: a potentially causal effect on BMI, due to lack of strong/suitable instruments (Supplementary Data **12**)  Supplementary Data 12
Genes (32): SHBG WFIKKN2 CRP CFI CFB IGFBP2 SERPINE1 NOTCH1 SERPINC1 BMPR1A POSTN ADIPOQ TFF3 LGALS3BP IGFBP1 CST6 MET GDF2 GHR JAG1 CFH CTSA NCAM1 DPT IBSP DKK3 AGER LEP OMD ESM1 UNC5D C1S

Column: 41467_2021_21542_MOESM12_ESM.xlsx-Sheet1-Unnamed_2
Caption: a similar tail effect was observed for the remaining 133 BMI-associated proteins (Supplementary Data **9**)  Supplementary Data 9
Genes (128): CCL18 OMD FGF19 PSPN POSTN LSAMP NRXN3 LGALS4 HSPA1A TNFRSF11B KLK7 IBSP CNTN4 IL17RB TEK SLITRK5 CA6 CTSA TNC ADIPOQ IL1RAP EGFR DIABLO PRSS1 MFGE8 EPHB6 TFPI THBS4 SELE NRXN1 HDGFL2 TFF3 SIGLEC7 SOD2 CTSZ A2M CNTN1 FCER2 IGF1R SPINT1 IL1R1 CST2 IGF1 CFH CCDC80 CST5 GPC3 CCL28 CCL22 WIF1 BOC RTN4R MDH1 RET POR CCL16 CFI SERPING1 ERP29 RGMB HNRNPA2B1 C1QBP AKR1A1 LRP8 PEBP1 CNTFR IGFBP3 NTF3 TNFSF18 CHL1 CD163 GFRA1 BCAN DPT KLK8 MMP2 SET PLAT BMP1 CTSV CPE MAP2K1 NRCAM IGFBP4 CCL21 OPCML PLA2G7 CADM1 C5 C1S CTSH MATN2 TF AGER EDA CHRDL1 THBS2 KIT ADAMTS13 BMPR1A APOB F9 TNFRSF1A KLK11 ROR1 MIA TNFAIP6 ADAMTS15 AGT MIF NRP1 DKKL1 IGFBP5 APCS IL16 CAST C7 CCL25 CYP3A4 ACY1 TGFBR3 BCL2A1 SERPINA4 FSTL3 CFB AGRP IL18R1 ESAM

Column: 41467_2021_21542_MOESM8_ESM.xlsx-Sheet1-Unnamed_2; 41467_2021_21542_MOESM6_ESM.xlsx-Sheet1-Unnamed_2; 41467_2021_21542_MOESM11_ESM.xlsx-Sheet1-Unnamed_2; 41467_2021_21542_MOESM5_ESM.xlsx-Sheet1-Unnamed_2
Caption: were associated with the GPSBMI in KORA after accounting for multiple testing (p < **5**)  Supplementary Data 5
Genes (870): NTF4 KLK3 HNRNPK IL22RA2 CCL17 RB1 AURKA GSTP1 ACP5 PAPPA IL11 TNC CLEC4M DLL4 SFTPD ACE2 IGFBP4 CTSZ CCL1 SERPINA4 CNTN4 S100A9 HDGFL2 IL18BP LILRB2 CA1 SLAMF6 IL23R PFDN5 FGF8 CMPK1 CDKN1B KRT18 RPS3 TIE1 PDGFRB ERAP1 SPHK2 ADGRG5 CAMK2A RAD51 SYNCRIP MSLN CD226 FGF9 FGF20 FGF17 CCL16 CSF1 STK17B BTK CST7 CFH GFRA1 LPO CCL25 CST6 VIP FGR MIA CD55 LTF PDGFC PI3 KLK5 C7 MAP2K4 SPOCK2 H1-2 SHBG FCN2 CPNE1 TBK1 CDH15 A2M IBSP CDH1 FGF16 GOT1 TNFRSF6B MATK EDAR ADAMTS13 GAPDH MAPK13 PRLR TPSB2 RETN STX1A COMMD7 ARSA DDC UNC5C C1S SIGLEC7 TYRO3 HJV CNTFR ERP29 MST1R MMP7 PAFAH1B2 MMP2 EFNA4 MSR1 PDE9A PAK3 IL12RB2 B2M CXCL13 IL10RB PLK1 JAK2 CD48 JAG2 FGF5 MEPE IL1RAP KLK12 WFIKKN2 GREM1 DDR2 OMD HNRNPAB GPC3 CXCL11 ESR1 COL23A1 ANXA1 PRSS22 IL17RD SPARCL1 GRAP2 PON1 CD4 RPS27A FGF1 CCL22 IL2RA PSMA1 SPINT2 DCN NBL1 IL7R EFNB3 XCL1 BIRC3 DSC3 PARK7 CSNK2A1 TSLP CTF1 UFC1 RELT ABL2 PPA1 CD209 CCL27 PRSS3 CASP10 TG PIGR CA4 IL10 TPO PDGFA KLK8 JAML PIM1 ADAMTS4 IL1B C2 ENTPD3 TPM2 EPS15L1 PDK1 IL1RAPL2 LGMN ABL1 MAPK8 TNFRSF4 IL36R IGFBP7 IL11RA CTSE SPTAN1 AREG FCGR3B IL13RA1 EIF4EBP2 LRPAP1 DSG1 CD200R1 ASAH2 DKK1 IFNL1 BCAN TNFRSF14 FGFR3 TPM1 KDR LMNB1 PLA2G7 CHIT1 HAVCR2 PLA2G2A CD36 CST5 NRXN3 AGRP RET CALR ESAM TFPI ULBP3 TNFSF8 CFB NID1 FUT5 LY86 CD109 ATP5F1B CD22 LRRTM1 NLGN4X EPHB4 ESM1 CBX5 GDF5 STC1 ANG IL17D MDH1 MMP13 TACSTD2 CFP KLK14 CAMKK1 TYK2 ARSB EGFR IGFBP1 DNAJB1 FAM107B OSM IL6R IGF1R SERPINE2 HIPK3 APOB CDH5 IL22RA1 PRDX1 SIRT2 TXNDC12 IL1R1 GPI SEMA3E COL8A1 CCNB1 DYRK3 STIP1 UBE2N NPPB EPOR UFM1 KLRK1 NOTCH1 CCL13 IDUA AMH EIF5 TBP LYZ IL15RA CDON INSR ENPP7 LGALS4 FN1 PGLYRP1 PCSK9 SLAMF7 IGFBP3 GCKR F9 PCSK7 IL33R INS APCS SERPINC1 CCL15 ING1 ACVR1B BOC BMP10 ENG CD207 VEGFA ACP1 ECE1 GPC5 KAT6A AHSG PPIE FGF10 LGALS3BP MMP12 EREG MBL2 SPARC IL5 TNFRSF17 TNFSF9 IMPDH1 CKAP2 KLK6 HMGCR SOD1 BCAM JAM3 PPIB PRKCA LRIG3 GFRA2 PSME3 GHR PTPN11 MB CA3 PRKCB VCAM1 CHST6 CKM ALCAM NRCAM CLEC7A CDH6 CCL19 LCMT1 FABP3 DKK3 FLT4 KIR3DL2 TNFSF15 SCARB2 NME2 ADIPOQ HBEGF IL17F ARID3A CCL7 POSTN F10 ALPL CHST15 CCL8 NRXN1 KYNU CCL20 SNX4 CTSV AK1 SKP1 SERPINA6 SERPING1 LRP8 CA6 PROK1 KIF23 CXCL12 MAPKAPK2 TGFB3 CYP3A4 TKT PA2G4 PDXP BPI UCHL1 LILRB1 CASP2 TNFRSF19 FCRL3 CX3CL1 LCORL PRL PPBP YES1 NCR1 INHBA DIABLO BDNF PTHLH CXCL5 MICB TK1 NXPH1 FETUB CCL3L1 MRC2 CCL3 CD163 WIF1 NCAM1 KIR3DS1 RGMB CMA1 NTRK2 NTF3 CD274 HAT1 FST MMP14 ADGRE2 APP MMP17 KREMEN2 PGF MRC1 IL34 MMEL1 FASLG CXCL8 ADAMTS5 PLXNC1 CFC1 ERBB3 GDI2 PLA2G5 ACAN GSN CA10 PTN PLA2G2E GNLY CHEK1 AMN DPP7 IL24 JAM2 PPY FAP GDF11 PGK1 PIK3CG ULBP1 SELP IL2RG SSRP1 MED1 AIMP1 IL17RA IL5RA NAGK THBS2 CNTF LEP HSPA1A IDE MAP2K2 CTSS ENTPD1 NR1D1 MATN2 MBD4 SOD2 SLITRK5 FSTL3 CSF2 TGFB2 IL6ST IL4R CNTN5 UBE2I IL17RC ARPP19 ESD POR IL13 CCL11 SHC1 LGALS8 AGT IL7 PTEN DLL1 GRN CSF3R MPO ARTN CCN4 CNTN1 SEZ6L2 DPT AGR2 IL19 FLRT1 TEK LTBR CCL4L1 SERPINE1 GFRA3 SET TNFSF11 ENTPD5 TNFRSF11A GPNMB C5 BMPER WFIKKN1 LSAMP ULBP2 CD40LG PROC NTRK1 TGFBR3 BCL2L1 PDE2A IGFBP5 CNDP2 BMPR1A C1QBP GP1BA AIF1 KLK4 EDA HNRNPA2B1 MDM2 PSPN BIRC7 NRP1 PYY NAPA COLEC11 DBNL TNNI2 UNC5D MPL FGF6 LGALS2 CADM1 TNFRSF1B GSTA3 GFAP TNNI3 CD84 MASP1 KLK7 HPGD CAMK2B SLC25A18 TGFBI LIN7B SMPDL3A CKB GZMB BMP1 CCL14 CTSA PRSS27 SIGLEC9 LAYN PLAT TNFRSF8 ZAP70 CCL28 IL3RA SFRP1 RTN4R RPSA CCL24 TNFSF18 CCL2 TNFSF4 LEPR PRKACA CCL18 PLA2G1B IL16 MMP16 PLG CRLF2 SELL VTA1 CTSG IL17A ANGPT1 OCIAD1 SEMA3A ACY1 ADAMTS15 C3 NAMPT PPP3R1 KLK11 CDH12 CFI GRK2 KLKB1 CHST2 DNAJC19 THBS4 TLR2 RBM39 SPON1 CDC37 SIGLEC14 PEBP1 EFNA5 LY9 OLR1 LYVE1 TGFBR2 FCER2 IL1A LYN F3 KIRREL3 CAST CXCL16 MAPK1 NTN4 TNFAIP6 ROBO3 HAPLN1 ERBB4 SPOCK1 KPNA2 EPHA5 SCARF1 MATN3 CRTAM RPS7 BMX ICOSLG TGFB1 FCAR CTSB CA9 GZMH IL37 PDE7A PTPN1 IGFBP6 ROR1 ANGPTL3 FRZB SGTA DYNLL1 NMT1 MAPK14 CST3 ANGPT2 H2AZ1 FOLH1 CD80 PTPN6 ICAM3 BCL2A1 REN BMP6 ANXA6 POMC WNT7A CDC42BPB CTSH TMPRSS15 NAAA PCNA LCK CPE COL18A1 IL17RB ROBO2 CDNF PSMA6 LTA4H IL12RB1 BST1 PLAUR PRSS2 STK16 NPPA HAMP TNFRSF1A IL25 LDHB IFNL2 BMP7 TOP1 CRK CD300C JAG1 FGFR4 BSG AKR1A1 EPHB6 IL27RA CCL23 HSD17B10 IL20 TNFSF14 DCTPP1 DHH PTK6 HP SEMA6A PRSS1 MMP10 HTRA2 IGFBP2 MMP8 XPNPEP1 IMPDH2 PTK2 SFN ETHE1 ADAM9 PSMD7 IFNG SNRPF FGF7 TNFSF13B HSD17B1 EPHA2 APOD PSMA2 L1CAM APOE AGER BCL2 DAPK2 ADAM12 CST2 KLRF1 XRCC6 ANGPT4 COTL1 GNS FCN1 CCL21 PTPN2 IL18R1 CA2 FAM107A MAPKAPK5 TNFRSF21 CNTN2 CYCS CXCL1 PRKCZ CDH2 EDA2R FGF19 PTGS2 PRKCI FGF4 ANXA2 PECAM1 HMOX2 PDE4D ADAMTS1 SCGB2A1 GCG ANP32B MMP3 TFF3 BGN HDAC8 CHRDL1 MAPKAPK3 SCARF2 CFL1 C9 EIF4A3 DUSP3 ADCYAP1 PDGFB SERPINF2 CDH3 CAMK1D KIT PDCD1LG2 GDF9 SLPI MFGE8 HMGB1 BIRC5 IL2 HCK CCN2 EPHB2 ACVRL1 CD200 FCGR1A PLCG1 IL22 PDE3A SERPIND1 TNFRSF13B MIF CXCL10 MAP2K1 CRP FUT3 PRTN3 CD86 F2 CCL5 TPT1 IL17B MAPK3 FABP5 STAB2 CCDC80 FGF23 ICAM1 FLT3 HGF CHL1 TPI1 MET DKK4 CRISP3 IL4 KRAS TNFRSF11B CTSC C6 GPT IL6 PLA2G10 ERBB2 UBE2L3 IL3 CSK CLEC11A CASP3 IGF2R VEGFC CD33 GDF2 OPCML SH2D1A SPINT1 CAT NCR2 BRF1 IGF1 TF TNFRSF10A AURKB FLT3LG FGFR2 DKKL1 CADM3 EPHA1 CLU TNFRSF12A SELE GZMA LTA MMP9 PES1 SERPINA7 PAK5 CFHR5 MDK NCR3 NID2

Column: 41467_2021_21542_MOESM14_ESM.xlsx-Sheet1-Unnamed_1
Caption: heterogeneity or horizontal pleiotropy, based on the MR Egger analysis, was weak (Supplementary Data **11**)  Supplementary Data 11
Genes (29): UNC5D POSTN TFF3 ADIPOQ SHBG DKK3 OMD MET JAG1 WFIKKN2 CFI CFH GDF2 NCAM1 IGFBP2 LGALS3BP IBSP SERPINC1 CFB BMPR1A CST6 GHR LEP NOTCH1 IGFBP1 C1S SERPINE1 CRP ESM1

Column: 41467_2021_21542_MOESM13_ESM.xlsx-Sheet1-Unnamed_2
Caption: and 2SMR, and in both directions of the MR (BMI-to-protein, and protein-to-BMI) (Supplementary Data **10**)  Supplementary Data 10
Genes (23): IGFBP2 NOTCH1 LGALS3BP CST6 SERPINE1 UNC5D LEP C1S IBSP MET GHR GDF2 JAG1 DKK3 WFIKKN2 SHBG SERPINC1 ADIPOQ ESM1 IGFBP1 CRP NCAM1 POSTN

Column: 41467_2021_21542_MOESM16_ESM.xlsx-Sheet1-Supplementary_Data_13_Two-sample_MR_Protein--_BMI_using_Proteome_PheWAS_browser
Caption: and 2SMR, and in both directions of the MR (BMI-to-protein, and protein-to-BMI) (Supplementary Data 10–**13**)  Supplementary Data 13
Genes (6): WFIKKN2 IGFBP1 DPT CTSA AGER LEPR

Column: 41467_2021_21542_MOESM5_ESM.xlsx-Sheet1-Unnamed_28
Caption: After stringent quality control, we identified 9**2**  Supplementary Data 2
Genes (748): IMPDH2 IL13 XRCC6 OMD SNRPF CTSA EFNB3 MMP9 F9 CCL19 DUSP3 NPPB SKP1 IL22RA2 PDE4D ENTPD5 RBM39 TNFRSF19 TGFBR3 TNFRSF12A CD33 CFH PTGS2 PCSK7 PTHLH PDCD1LG2 FGF10 PLCG1 IL2 GFRA2 LY9 MMP13 TNFRSF14 CTSC CNTN5 CD109 EPHA5 SEMA3A CKB PEBP1 PTEN PRSS22 THBS2 IFNL1 KIF23 NRXN1 STK16 LYZ CSNK2A1 COL8A1 MEPE PCSK9 KLK6 IL1RAPL2 KIR3DL2 MPO CTSV ESD ZAP70 PAK5 BMX PSMA6 ANG KDR GZMA TPM2 TFF3 IL13RA1 EPHA1 IL22RA1 IDUA MMP2 CD163 TYK2 TGFB2 ULBP3 EDA2R ENTPD3 PLA2G2A CRK IL17RD TIE1 TBP HMGB1 SEZ6L2 CCL20 VTA1 REN SIGLEC9 ERBB2 APP ANGPT1 IL36R PTK2 FUT3 ING1 PPIB BMP10 FLT3 UBE2N FGFR2 BOC SGTA ADGRE2 KLK11 GRN KPNA2 B2M CNTN1 MRC1 PLXNC1 PRKCI NLGN4X ESM1 MATK WFIKKN1 PRKCB FCGR1A APOD FCGR3B NTF3 PSPN THBS4 ARID3A TBK1 SELE CNTN4 PIK3CG NTRK2 SPINT1 CSF3R SCARF1 C6 CDC37 PROC ABL2 SLAMF7 CHST6 TNNI3 EGFR PDGFRB TPI1 DIABLO FCAR SET CXCL12 CYCS CHRDL1 TNFSF15 MAPK8 COMMD7 IL19 IGF1R CCN2 LEPR CST5 COL23A1 MST1R CD36 FSTL3 CST7 SYNCRIP KIRREL3 GPC5 PDGFB GAPDH SMPDL3A IDE KLK7 CCNB1 ABL1 ATP5F1B CDNF XCL1 KREMEN2 CLEC7A TNFSF13B MMP3 BIRC3 FGF8 UCHL1 NBL1 CDH5 ARPP19 EREG SERPINC1 PTPN11 FGF4 FABP5 BCL2 ICAM1 CDH15 LYVE1 GPC3 NME2 LRPAP1 AIF1 TNNI2 FETUB DSG1 MBD4 TGFBI CMA1 DDC IL4 CCL24 CDON PLA2G2E WNT7A TFPI CFB PRKCZ L1CAM GSTP1 DPT HP CCL14 PLA2G10 EFNA5 NAGK ACP5 IL2RG CRISP3 EPHA2 CNTN2 RTN4R MIA ROBO2 LGMN PFDN5 FGF20 SOD1 INSR ADAM12 POR IBSP CCDC80 PRLR DKK1 KLK5 NTF4 ADAMTS13 NCAM1 NAPA CDH2 ARSB CSF1 PA2G4 HMGCR STC1 TNFRSF10A TNFRSF21 TNC MAPK1 PTPN1 JAML AGR2 NR1D1 CALR MET SIRT2 SEMA3E BCL2L1 TPSB2 FGR LPO AHSG CD226 ENG HMOX2 GOT1 CCN4 SHC1 CTSZ PRSS2 DNAJB1 PLK1 APCS CA1 SPARC SLAMF6 PYY CCL2 UBE2L3 PTN RGMB PPIE IL10RB GZMH FAM107A GSN CXCL10 IL3 PDE2A CCL25 HSPA1A CLEC4M KIR3DS1 PI3 FGF1 SPON1 GFRA1 MDK GDI2 CLU AURKB TNFRSF13B IL17RC AIMP1 IL20 F10 SNX4 SERPINA4 LTA4H WFIKKN2 CAMK1D SLPI IL1R1 CSF2 CASP10 HSD17B1 EPHB6 SERPINA6 SHBG ERAP1 IL24 IL17RA TNFSF4 GFAP IL27RA CD207 GNLY PLAUR HCK MAP2K1 HJV ICOSLG PLA2G7 SPOCK2 SIGLEC7 CD300C FCER2 HPGD LTA ADGRG5 SPOCK1 KIT IL6 FCRL3 C7 SPHK2 EIF5 SERPINA7 NXPH1 RET IL15RA BCAM VEGFA HSD17B10 CSK DKK4 IL12RB1 SCGB2A1 IGF1 ADAM9 RPS7 CCL17 MMP12 RPS27A CXCL5 CCL13 PDK1 ACVR1B PTPN2 SERPINE1 ANGPT2 SCARB2 MASP1 NMT1 FCN2 PIGR HTRA2 NAMPT TPM1 MMP7 IL12RB2 A2M ULBP1 CST2 ADAMTS15 CCL21 NTRK1 CLEC11A DYRK3 MMP16 TOP1 ERBB3 NRXN3 LCORL UFM1 MRC2 AGRP GRAP2 SERPING1 IGFBP3 PSMA1 GCKR MICB PRKACA CXCL13 IGFBP7 GRK2 ACE2 NOTCH1 CXCL1 BMP1 C1QBP EDAR MAPK13 CAT F2 LY86 MMP17 FGF6 FN1 CADM1 CD200 IL1B FAP HAVCR2 PES1 IL4R IL1A PPA1 C5 MAPK3 CHST15 LYN CASP2 LMNB1 TNFSF18 IL16 MPL BGN ANXA2 FGF5 PSME3 IL7R NPPA PDE9A PON1 CCL27 UBE2I PDE7A CCL28 CTSG PDE3A FGF23 TLR2 SLC25A18 LGALS8 CFP ERBB4 CA2 ANXA6 CD86 ICAM3 TYRO3 IL22 PGLYRP1 MB EFNA4 IL34 DLL1 CD209 MMP14 TNFSF8 PLA2G1B CD200R1 UNC5C NID1 H1-2 PRL CADM3 PRKCA PLA2G5 SPARCL1 ENTPD1 TPT1 GHR PAFAH1B2 IGFBP1 MDH1 RETN DYNLL1 CXCL11 CCL3L1 SERPINF2 ANGPT4 CA9 TNFRSF1A CCL4L1 CCL1 VCAM1 CCL3 MAP2K4 CCL18 TGFB3 BMP7 ACY1 VEGFC TNFRSF8 TEK FGF17 SSRP1 PSMD7 EIF4A3 BSG TKT DKK3 COTL1 LAYN PGK1 CA6 ADAMTS4 KLKB1 GFRA3 CASP3 GPI DNAJC19 DLL4 GDF2 H2AZ1 CNDP2 TNFRSF4 CKAP2 LDHB KLK4 CFC1 GNS HDGFL2 VIP CCL16 LSAMP TNFSF14 DAPK2 IL33R CRP APOB MSLN NRCAM CHIT1 RPS3 PDXP PLG CX3CL1 LCMT1 ARTN FGFR4 MAPKAPK2 SPINT2 CAMK2B EDA PRDX1 MAPKAPK3 AKR1A1 CNTF C2 ADAMTS1 EPS15L1 MAP2K2 PAPPA AREG ULBP2 PGF IL2RA CCL7 PAK3 FGF16 HAMP BPI TNFRSF6B GCG SELP IL6ST SOD2 CHEK1 ADIPOQ BCAN CXCL8 ROR1 MAPK14 STAB2 NCR3 FUT5 LGALS2 CPNE1 COLEC11 IL10 FST TGFB1 LGALS4 KLK8 LTBR FLRT1 YES1 MMEL1 LRIG3 RB1 TNFAIP6 DHH OSM DCTPP1 S100A9 RAD51 CD274 PPBP GDF5 AURKA LILRB1 CD48 MAPKAPK5 CXCL16 ROBO3 ADAMTS5 ENPP7 CDH3 EIF4EBP2 CBX5 KYNU KRT18 SLITRK5 FASLG TACSTD2 TF SPTAN1 SERPIND1 TNFRSF17 UFC1 IGFBP4 AGT IL18BP ACP1 CDKN1B STIP1 CAMK2A AMN PDGFA CAST ARSA JAM2 AGER DBNL ETHE1 XPNPEP1 GZMB HDAC8 PTPN6 DSC3 JAG2 COL18A1 MED1 GSTA3 TNFSF9 CTSS STK17B PRSS1 HAPLN1 CFL1 SFRP1 FCGR2A LCK FCGR2B JAM3 KLRF1 TSLP IL17D HNRNPA2B1 PECAM1 CFI IL7 TPO BIRC5 AMH IL17B PROK1 SFN PLAT PPY MATN2 CA3 LGALS3BP GP1BA LRP8 INS PSMA2 CCL23 POSTN ACAN CD40LG AK1 GDF9 C9 CD55 NAAA TK1 POMC ANXA1 PTK6 BST1 CCL11 IL11 PIM1 MBL2 JAG1 CD4 TGFBR2 F3 IFNL2 FGFR3 MFGE8 LILRB2 CPE TMPRSS15 SH2D1A CTF1 CYP3A4 DCN ALCAM LTF TNFRSF1B CCL22 ASAH2 FGF7 IL23R HGF ANP32B CST3 NTN4 CDC42BPB IL37 IMPDH1 IL25 BDNF BCL2A1 NCR2 KLK12 SELL

Column: 41467_2021_21542_MOESM5_ESM.xlsx-Sheet1-Unnamed_29
Caption: After stringent quality control, we identified 9**2**  Supplementary Data 2
Genes (724): F2 GCKR PRDX1 HMGB1 IL20 CXCL5 EDAR DNAJB1 CD48 ARID3A CST2 CCL22 WFIKKN1 HDAC8 DDC PIM1 PCSK9 GFAP SH2D1A CRK IL36R NPPB ASAH2 HDGFL2 FGR RPS7 AURKB KIF23 PSMA1 MMEL1 IFNL1 CDON CA6 PTPN11 IL13 MDH1 GPC5 UBE2L3 CAMK2B CCL1 MAP2K2 CLU PROK1 WNT7A MAPK3 TOP1 PI3 C1QBP TNFSF13B LTBR ERBB2 SERPINC1 PLXNC1 ABL1 IL27RA PLA2G10 THBS4 CYP3A4 MATK PLAUR KDR NME1-NME2 PPIB STIP1 IL6 TPO IL33R ABHD14A-ACY1 DLL4 NAPA HAPLN1 IGFBP4 FGFR2 TEK NOTCH1 ETHE1 FETUB ALCAM MAP2K1 BMP7 CD300C CKB CCL17 ADAM12 LGALS8 IL1RAPL2 UBE2N CDKN1B PLAT LY9 BOC CD22 ENPP7 TYK2 SELL MAPKAPK3 CCL25 PRKCI MPO SKP1 IL19 KPNA2 ENTPD5 PRKCB EDA KRT18 SPARCL1 ING1 IL1B KREMEN2 IL11 FGF10 AKT3 APOE FGF23 AGR2 CASP2 IL25 ADAM9 NR1D1 RGMB PCSK7 PTK6 VIP ARSB TNFSF15 CXCL13 CDH5 NTRK2 DNAJC19 CST3 CFH FST ROBO2 KIR3DL2 PRKCZ SPINT1 ADGRG5 IL2RA LGALS2 NCR2 ADAMTS4 HPGD PAPPA C5 CBX5 ANGPT4 NAAA SHC1 DUSP3 PRSS22 THBS2 GRK2 SGTA TGFBR2 CD36 ABL2 GCG COTL1 IL10 MMP3 OMD CCL7 FCGR2A STAB2 PLG SERPINE1 IL12RB2 ANGPT2 CDC42BPB SSRP1 SNX4 LY86 IL24 CCL13 DPT TF IDE TNFSF14 C9 CSNK2A1 JAM2 XCL1 CCL21 LILRB1 CDH2 GPI HSD17B1 DHH SCARF1 IL17B FCGR2B TNFRSF10A CTSA DKK1 CDH15 IBSP DBNL IGF1R ERAP1 UFM1 PDE2A TGFB1 CA1 TNFRSF1B PDCD1LG2 GDF5 FABP5 PTPN1 BST1 SPHK2 NTRK1 SPOCK1 CYCS NRCAM GRAP2 IL22RA2 RET ROR1 CTSV PTPN6 L1CAM GZMA AKR1A1 CDNF CALR PSMD7 PLK1 TBP LTA4H LMNB1 APP ADAMTS5 CD40LG GFRA3 CASP3 FSTL3 PLA2G2A FCGR1A COL8A1 FUT5 LGMN AHSG EPHA2 APCS CAT TPSAB1 ARSA ENTPD1 TYRO3 SIGLEC9 GRN EPHB6 NTN4 CXCL12 PRKCA AIMP1 KLK8 SPINT2 AGRP CRISP3 CX3CL1 HSP90AA1 SERPING1 TSLP RPS3 DIABLO CFC1 GAPDH ADIPOQ KLK4 HSD17B10 CLEC7A GPC3 TNFRSF21 PTK2 CSF1 SFRP1 JAM3 FN1 BIRC5 TNFRSF19 SPTAN1 IGFBP3 EGFR GSTP1 TLR2 ANXA1 MET CD200 EFNB3 IL2 GFRA1 CD209 PTGS2 VTA1 AGT DLL1 CD274 SIGLEC7 MRC2 MBL2 BMP10 SET CD55 BGN NXPH1 CNTN2 CD207 CRP ROBO3 CST7 TNFRSF17 UCHL1 HTRA2 FGF6 PPA1 IL22 GZMB PPIE CADM3 MIA RBM39 POR COMMD7 EIF4EBP2 IGF1 ANXA6 LPO XRCC6 CDC37 MAPK14 GOT1 ERBB4 CCL24 IL2RG SPARC TGFB2 INS-IGF2 SHBG BCAN RAD51 FASLG MB KLK5 LCK CTSG F9 IL1A MAPKAPK5 CCL28 LGALS4 C7 TMPRSS15 JAG1 CCL2 CCL20 LTF SLAMF6 CHRDL1 KLRF1 TNFRSF13B GSTA3 PAK5 ANGPT1 COL18A1 EREG CNDP2 KLK6 LCMT1 FGF1 PAFAH1B2 WFIKKN2 PPBP IL34 SLAMF7 POSTN SELP PDE3A CAMK1D FGF4 APOD C3 PLA2G5 ACVR1B FLRT1 CCL11 EPHA1 FCN2 MPL MMP14 AMN VEGFC PSME3 SCARB2 CXCL10 IL16 FLT3 EIF4A3 TNFSF4 TNNI3 CNTF ICAM1 LDHB GFRA2 DSC3 ARPP19 IL6ST IL4 IGFBP1 ADAMTS13 DKK4 PAK3 UFC1 CNTN5 STK17B ADAMTS15 CCN4 SERPINA4 NAGK DAPK2 HMOX2 GDF9 CTSZ TPI1 TNFSF18 GNS VEGFA CKAP2 PTN CMA1 JAG2 LRPAP1 PGLYRP1 C6 CD33 IL17D CLEC4M HAMP YES1 MSLN TKT SEMA3A AK1 PDK1 CCDC80 CAMK2A CTSS BMP1 EPS15L1 PIK3CG PTEN TNFRSF8 ZAP70 TIE1 STK16 IDUA PLCG1 ICAM3 PDGFA FUT3 AMH PDE7A FGF16 SMPDL3A SELE HMGCR ERBB3 CNTN1 PSMA2 FCGR3B PSMA6 IMPDH2 TFPI SLC25A18 PLA2G1B IL7R CXCL16 PPY ACE2 IL18BP PRSS1 SEMA3E NMT1 FGF7 LAYN PSPN IL17RC FAP CADM1 MAPK8 FCRL3 CNTN4 SCGB2A1 S100A9 ACP5 PES1 SERPIND1 SNRPF PDE9A NLGN4X CST5 DSG1 LRP8 CASP10 EFNA5 CHEK1 KLK7 H1-2 GHR REN EFNA4 CA3 BDNF CCN3 ICOSLG IL12RB1 PECAM1 PGK1 MAPK13 ANP32B COL23A1 FGF17 MMP7 OSM FAM107A ENTPD3 BCAM SYNCRIP CHST6 SOD1 CSK IMPDH1 ESD MEPE IL15RA NPPA TPT1 PLA2G7 ADGRE2 CXCL1 IL7 CFL1 FCAR IGFBP7 LRIG3 HNRNPA2B1 PA2G4 IL17RA TGFB3 PRKACA PIGR IL23R IL17RD CAST ULBP3 MST1R ARTN SIRT2 FGF8 MMP9 KLKB1 RETN CTSC ACAN DCTPP1 RB1 TNFSF9 DCN POMC SLPI DKK3 NID1 IL13RA1 MFGE8 TNNI2 ULBP2 CCN2 MBD4 CSF3R FGF20 A2M APOB GP1BA ULBP1 H2AZ1 TGFBR3 EDA2R BIRC3 PFDN5 IL10RB NRXN1 BCL2A1 PDGFB TNFRSF1A CXCL8 LYVE1 BCL2L1 CCNB1 MAPKAPK2 COLEC11 LGALS3BP SPOCK2 CXCL11 SFN UBE2I KIRREL3 ATP5F1B MASP1 STC1 NTF3 TNFRSF4 RTN4R PEBP1 IL37 ADAMTS1 TGFBI MDK PLA2G2E HJV FGFR4 FCER2 AREG AURKA MMP17 LCORL PDE4D PTHLH GNLY NAMPT BPI HGF EIF5 F3 F10 SERPINA7 TPM2 MATN2 IL1R1 CFI MMP2 GZMH TFF3 PRL DYNLL1 TACSTD2 PDGFRB CD86 XPNPEP1 ANXA2 PTPN2 BSG KYNU DYRK3 CD109 PRLR ESM1 CD200R1 CCL19 HCK MAPK1 CPE CTF1 CA9 TBK1 EPHA5 CHST15 GDI2 KLK12 MMP16 ACP1 MMP13 TNFAIP6 PDXP CFP ENG PGF FGFR3 TNC CD4 CPNE1 CCL27 CSF2 TNFRSF14 LSAMP IL4R IL22RA1 NCAM1 UNC5C CA2 TNFRSF12A LTA LILRB2 MED1 TNFSF8 KLK11 LEPR PROC CD163 INSR MAP2K4 SEZ6L2 KIT CLEC11A ANG LYZ CDH3 JAML CHIT1 VCAM1 BMX PON1 BCL2 NRXN3 TPM1 HAVCR2 TK1 PYY GSN SLITRK5 IFNL2 CD226 FGF5 IL3

Column: 41467_2021_21542_MOESM5_ESM.xlsx-Sheet1-Unnamed_31
Caption: After stringent quality control, we identified 9**2**  Supplementary Data 2
Genes (754): CDC37 IL19 CTSV TNFRSF1B IL17RA MMP14 JAM2 PDE7A FGF8 CRK MFGE8 BIRC3 MMP13 PTK6 BCAM PRKACA EREG LAYN ESM1 KLK6 HSP90AA1 CXCL13 NAPA ENTPD1 MRC1 JAG1 CCL16 IL1RAPL2 AIMP1 CASP10 LYVE1 SOD1 FABP5 CCL25 DKK1 KRT18 BST1 ANG BCAN PTPN6 TNFSF8 IL2RG ULBP3 NID1 GPI RTN4R HTRA2 PROK1 LCMT1 TKT ABL2 LGMN PIGR FGFR4 CST2 WFIKKN2 LGALS4 CD200 TOP1 IGF1R PCSK9 HSPA1A FCER2 HSD17B10 EFNA5 MAPK8 CXCL16 SPOCK1 PGF BCL2L1 IL17RC PAFAH1B2 AURKA NTN4 CPNE1 EGFR ERAP1 CCL18 LTBR GNLY PGLYRP1 DKK3 CTSA IL3 PPA1 FCGR2A ADAM12 KLRF1 RBM39 MMP3 MPO FST IL34 CKAP2 CLEC11A TNFSF15 CCL3L1 BCL2 CFC1 HJV POMC JAG2 CSF3R CSF1 PPIB PFDN5 DKK4 SERPIND1 DPT AMH CSF2 IDE CD300C STC1 CD40LG MAP2K2 SERPINA6 SHBG GZMA ABL1 TACSTD2 IL25 C5 THBS2 CNTN5 CCN3 IL7 PSMD7 CDNF IL36R DSG1 IL33R IGFBP3 EFNB3 SELL TFF3 LILRB1 DAPK2 DCN AGRP CST5 ANXA2 CFH RPS3 PDE9A FGF17 NPPB MB FCGR3B NRCAM MMP16 DIABLO CD200R1 ICAM1 IGF1 IFNL1 CADM1 LEPR EIF4A3 SERPINA4 MAPKAPK2 ADGRG5 IL15RA FGF16 SCGB2A1 SERPINE1 FGF7 GFAP FCGR1A SELE CD209 SELP FCAR FUT3 CXCL5 OSM ENTPD5 PLA2G1B IL16 ACVR1B TK1 NTF3 GDF2 POR DSC3 CD109 CASP2 IL11 IL12RB1 IL2RA IL7R CPE UNC5C CALR PECAM1 HMGB1 LCORL UBE2I GZMH CCN2 TGFB2 CTSS NXPH1 REN CD22 MAP2K4 CX3CL1 NLGN4X PRKCA HP PLA2G5 CD4 SPARCL1 GRK2 GDF9 CCL4L1 PRSS2 TYRO3 PRKCI MBL2 RPS27A PTPN1 CYCS VIP CLU A2M MEPE TPO ARSB CSNK2A1 MATN2 TNFRSF13B FAM107A FGF6 ADAMTS5 IGFBP4 GSTA3 AREG GZMB MMP9 EIF5 NAAA GP1BA PI3 PES1 CCDC80 RET CCN4 SOD2 NTF4 KIF23 MDK CFL1 CA1 PTPN2 MIA ICAM3 PRKCZ NR1D1 CA2 APOB PRLR SERPING1 ERBB2 RGMB VEGFA ANXA6 ARTN TGFBR2 APOE KLKB1 PDE2A SPON1 HMOX2 IL24 HDGFL2 VCAM1 CDON CCL7 GSTP1 CHRDL1 CBX5 STAB2 SNX4 IL1A SHC1 PRSS22 CKB CCL23 AIF1 RETN NCR3 MPL DYRK3 ERBB3 FCGR2B IMPDH2 CCL1 MED1 HAMP BPI ROR1 PTGS2 FAP KLK11 ANGPT1 CDKN1B APP PTEN MMEL1 SLAMF7 EDA NRXN3 CDC42BPB CDH3 ACAN SCARB2 SLC25A18 CHIT1 NBL1 ARSA ING1 CA9 CCL22 ETHE1 SFRP1 SCARF1 C9 UBE2L3 AHSG NCAM1 CD33 CDH15 XPNPEP1 ADGRE2 TNFSF4 PLAT SYNCRIP GFRA2 ESD CCNB1 GCG ADAMTS15 LRIG3 PPBP CNTN2 SEZ6L2 LRPAP1 IL23R FGF5 IL22 PDCD1LG2 MET ACP5 CAST FGF20 NRXN1 AGT TNFSF14 CCL11 PDK1 APCS HAPLN1 ENG C2 CCL19 SGTA KREMEN2 MAPK14 IL27RA SPINT2 LDHB PLA2G2A VTA1 IGFBP7 TNFSF18 PGK1 IL13 PIK3CG CNTF IMPDH1 EPHA2 ADAM9 YES1 F9 TNFAIP6 DUSP3 GFRA1 EPS15L1 EDAR GPC5 CFI F10 ICOSLG ANP32B ATP5F1B UFM1 PSPN UFC1 TSLP MDH1 ROBO3 MRC2 KIT JAM3 MSLN PTN NAMPT CCL21 ANGPT4 POSTN HSD17B1 L1CAM TNFRSF1A MMP17 PRDX1 FGFR2 LILRB2 NOTCH1 PEBP1 COL18A1 SLPI MASP1 ZAP70 GAPDH ARID3A PPIE LY9 SPTAN1 LPO GRN ROBO2 CMA1 TNNI2 ALCAM TYK2 C7 PROC LYZ BSG IBSP DNAJB1 GRAP2 CD55 MMP12 TNFRSF10A CNTN1 GSN CASP3 CAMK2B SMPDL3A LMNB1 KLK4 MAPK13 DLL4 IL17B CD86 TEK IL22RA1 PRSS1 TMPRSS15 CCL2 SIGLEC9 TLR2 PON1 CRP CHST6 TGFB1 LGALS3BP IL1R1 SERPINA7 COL8A1 TPI1 FCN2 SLAMF6 CADM3 TNFRSF4 IL4 PDXP ULBP2 GFRA3 TIE1 FETUB CD274 FASLG HAVCR2 KYNU ENTPD3 TNFRSF8 PLA2G10 ADIPOQ FLRT1 CRISP3 SET SPINT1 GDF5 CAT TNFRSF12A SH2D1A PPY PSMA2 FGF1 IFNL2 DBNL SPARC IL4R CAMK2A GNS TBP CCL28 DLL1 BMP7 KLK12 SPHK2 PDGFB SEMA3E XRCC6 GOT1 CD36 CXCL12 SIGLEC7 MAPK3 TPM2 COL23A1 IL1B IL37 ASAH2 C3 LGALS2 SLITRK5 CA3 PAK5 TNFSF13B ANXA1 PIM1 NMT1 PLCG1 CAMK1D LGALS8 IL2 PDE3A CNTN4 CCL20 LSAMP CSK PSME3 HGF SKP1 TFPI FGFR3 LYN CD226 CHEK1 PDGFRB CCL14 IL6 TNFSF9 GCKR BGN HDAC8 FCRL3 JAML F2 TNFRSF19 IGFBP1 CHST15 KIR3DL2 NTRK2 CCL3 DDC CD48 GPC3 STK17B MAPKAPK3 TPM1 DNAJC19 PRL FUT5 ENPP7 LY86 BCL2A1 MAPKAPK5 TPT1 PLA2G7 CA6 MMP2 PTK2 HPGD PDE4D WFIKKN1 CLEC7A SIRT2 IDUA FGF10 PLA2G2E COMMD7 CCL17 CYP3A4 EPHB6 FGF23 FGR TNFRSF6B ADAMTS4 NAGK TF RB1 LRP8 AGER CD207 CTSG KLK8 IL17RD CCL27 KPNA2 B2M AKT3 S100A9 DHH MICB GDI2 PAPPA RPS7 SERPINF2 GHR HCK STK16 TNFRSF17 DYNLL1 BDNF IL18BP LTA HNRNPA2B1 TNNI3 LCK TNFRSF14 PLK1 CFB UBE2N EFNA4 H2AZ1 C1QBP CST7 NME2 BMP10 TNC AKR1A1 FGF4 BIRC5 H1-2 PSMA1 SEMA3A INSR MST1R CD163 EDA2R UCHL1 IL20 AMN ACE2 ULBP1 COTL1 AURKB PTHLH FLT3 PAK3 IL17D BMX LTF MBD4 PTPN11 PDGFA FN1 ACY1 TBK1 CLEC4M BOC CTF1 COLEC11 PCSK7 SFN SERPINC1 MATK STIP1 IL6ST CST3 WNT7A CFP CTSC CXCL8 TGFBI NCR2 PYY NPPA TGFB3 F3 CXCL11 ANGPT2 MAPK1 AK1 CXCL10 EPHA5 KIR3DS1 IL22RA2 BMP1 CTSZ TGFBR3 IL12RB2 CCL24 ACP1 PLG KLK5 MMP7 KDR IL10RB NTRK1 TPSB2 XCL1 SSRP1 KIRREL3 LTA4H EIF4EBP2 KLK7 OMD IL13RA1 RAD51 PLAUR C6 IL10 CDH2 AGR2 THBS4 SNRPF PA2G4 CDH5 APOD ADAMTS1 VEGFC EPHA1 PLXNC1 CNDP2 PRKCB ADAMTS13 DCTPP1 TNFRSF21 CCL13 PSMA6 ERBB4 INS ARPP19 FSTL3 HMGCR CXCL1 SPOCK2 MAP2K1
